Paper: PMC6604205
Source: Rummagene, which extracts columns of genes from supplementary tables. Genes are given as human symbols even where the study used another organism, and not in the table's order.

Column: 12920_2019_551_MOESM2_ESM.xlsx-Table_S13-Unnamed_1
Caption: for five PDX models and nine conditions. The datasets included 1 varying sequencing coverage, **2**  Supplementary Tables S1, S13 and S14. (XLSX 94 kb)
Genes (233): SLC9D1, UNC13B, NINL, NUDT14, SMYD3, ZNF512B, PMM2, PTK6, KCNN3, CCNE1, URI1, ZDHHC11B, CERS3, CDC42EP4, ABHD13, ZBTB42, GOLPH3L, YES1, HIPK2, DNAI7, ANK1, BCL2L1, TNFRSF6B, AKT1, PLB1, KRAS, KCTD1, AKR1C2, HCN1, INS, LARP4B, METTL1, CAP1, GCSAML, ERBB2, ZNF703, BRD4, SLC6A18, MYC, CPSF6, TUBD1, AQP11, LRRC31, JAG2, TPPP, NINJ2, USP35, TPD52L2, NPBWR2, LRRIQ4, PDGFRA, GMEB2, C20orf204, HELZ2, SAMD4B, PFDN2, ZNF774, RTEL1, NECTIN4, ASCC2, FNDC11, NKD2, CDK4, BICRAL, SCIMP, LIG4, SAMD10, TYMS, FGFR3, MYB, CATSPERG, REL, STMN3, TNFSF13B, GATA3, EEF1A2, TSPAN31, AP1B1, JPH2, LTO1, CETN1, FGF19, FLRT3, ARHGAP30, PDX1, NRN1L, SLC6A19, PPM1F, IQSEC3, TH, KCNK6, TRIP13, DHRS7B, PDE11A, NOTCH2, SPINT2, ZGPAT, TERT, NSD3, SRMS, WNK1, NFE2L2, SLC6A12, MTA1, CACNA1C, MET, AHR, FGD5, CYTH3, ITGB8, ZBTB46, EXOC3, BRD9, PTP4A1, SLC39A2, URAD, PTGER4, CCND2, PRKAA1, TMEM123, KDM5A, IMMP1L, ANKRD17, MACROD2, PLEKHG4B, UCKL1, POLB, RGS19, CHD6, TCEA2, AHRR, SIVA1, SDHA, C19orf33, PRDM2, CLUL1, DNAJC5, SLC6A13, VPS45, CHRNA4, CCND3, ENOSF1, B4GALNT3, TTC33, SLC9A3, SLC12A7, ARNT, TBXAS1, ETFRF1, QSER1, EGFR, CDX2, C19orf12, FIP1L1, LAMA3, EP300, MIEN1, ARFRP1, KAT6A, DLG5, PGAP3, CLNS1A, NPIPB11, MCL1, BYSL, FOXA1, NGRN, ZNF668, COX18, TEX22, ENSA, CEP72, TSFM, F10, TPX2, AZU1, SOX18, CDK6, SOX4, RPTOR, MYT1, TAF8, LETM1, COLEC12, SLC25A21, ELP4, MITF, IQGAP1, KIT, CLOCK, PPDPF, PIK3C2B, COX4I2, CCND1, INF2, ABHD16B, UBE3C, IKBKB, CCDC77, PLEKHO1, OPRL1, MACC1, PDCD6, CPM, CYP27B1, NOTCH3, ADSS1, PPP1R14A, KLHDC9, PIK3CA, LIME1, EYS, CCDC127, USP22, BMP8A, EEF1AKMT3, KCNQ2, MDM2, ZDHHC11, LRRC14B, TACC3, ID1, IGF1R, PCMTD2, FRS2, SLC2A4RG, MACF1, PTBP1, PRPF6, MYCN, YIF1B, KCNMB3, MARCHF9

Column: 12920_2019_551_MOESM2_ESM.xlsx-Table_S13-Unnamed_2
Caption: for five PDX models and nine conditions. The datasets included 1 varying sequencing coverage, **2**  Supplementary Tables S1, S13 and S14. (XLSX 94 kb)
Genes (592): STUB1, GOLGA8R, CROCC, STX19, UQCRC2, HBZ, IDI2, RPL13, CIMAP1B, FANCA, ATG2A, ESYT2, SPATA33, BEND5, HSBP1L1, GMDS, ALG12, EHBP1L1, OR5AU1, NPAS3, DRC4, RELA, NCAM2, SCO2, HDAC4, CSMD1, WWOX, SDR42E2, CCSER1, CAPN10, SPIRE2, PTTG1IP, ZMYND11, PSMD13, POTED, IFNA5, SCT, AQP12B, HMGN2, RHBDL1, BID, SUN1, GOLGA8M, BSPH1, POLA2, ARID1A, TMEM80, RIC8A, PIGQ, TLCD3A, HSPA4, MOV10L1, DRD4, CLEC3A, PPP1R7, ZNG1F, DOCK8, ALKAL2, APBA2, SPATA31A7, FRMD1, SCYL1, ZFAND2A, OPCML, FAM89B, CFL1, C8orf58, SLC25A45, IRF7, TDRP, NF1, ANO9, MBP, MCRIP2, KLHL33, PGGHG, VIPR2, EVI2A, DENND6B, ZFPL1, ZNF84, KERA, LRP1B, ABR, NETO1, VGLL4, PDIA2, HBA2, ANKRD11, MEX3D, OMG, PKP3, ZNF658, RAB11FIP3, ZBED4, CPNE7, TMCO5A, DPF2, TVP23C, CHRM4, PMP22, LRCOL1, GALNT9, B2M, ANKMY1, TCF7L2, MAPK11, SYT10, NPIPB5, TFDP1, METTL9, CDC16, TIGD3, CYP2W1, DSE, KIF25, THAP4, ALG10, SPATA2L, CRELD2, OR11H1, B3GAT1, ARHGAP35, FOSL1, NAALADL2, SNED1, BHLHA9, PIM3, TJP1, ZNF595, WDR37, GLB1L3, EHD1, PUS1, FLRT3, PAOX, VWA3A, ETV6, TEKT3, NFATC1, CDRT4, PPP2R2A, LIN28A, PTS, HDAC3, RBFA, FRMD8, IGSF6, NAIP, RPL5, THYN1, CPT1B, RABL2B, TRIM16, JAG2, CD33, HBM, TMX3, INKA1, MBD3, CDKN1B, ADARB2, VENTX, SPG7, FHIT, NXN, LMF2, FGFRL1, SMN1, IFNE, POTEA, MDK, TFB2M, KCNIP4, ERRFI1, TPTE, GLB1L2, PTPRD, METTL26, CCDC85B, GOLGA3, SYT6, GAL3ST2, FOXD4L5, FBXW10B, CREBBP, FOXP1, GPHN, RASSF7, SIRT3, DGKZ, MACROD2, DUSP22, KCNJ13, PTDSS2, NPIPB3, NOC4L, NCAPH2, CDKN2A, ZNF891, LYRM2, RHBDF1, SIPA1, TM7SF2, MUS81, HDLBP, EXOC2, IFNA13, DIP2C, ZNF683, SHANK3, SYCE3, SLC27A6, ROBO1, POLR3E, ZNRD2, CNST, MAPK12, ATM, SPDYC, TSPAN4, LINGO2, PCGF3, KMT2C, GARIN6, PROS1, FOXD4L4, ZNF596, RAPGEF6, CDH3, PLXNB2, SMARCA4, IFNA1, RB1, CBLN2, MRPL49, GPR35, SERF1B, MOSMO, NEU4, RAB40C, AUTS2, CNTNAP3, ARL2, CCT8L2, SH3YL1, ARSA, PAPLN, TPO, SBF1, EFNA5, ZNF605, AGBL4, RELL2, PRKG1, BATF2, RPL22, SCCPDH, ZNF721, HUS1B, MAJIN, POLR3K, ANKLE2, JAM3, CYP2E1, ZNF140, WFDC10B, GEMIN4, RNASEH2C, CAMK1D, PRRC2B, MC1R, MPG, CEP128, GPR146, LUC7L, PIGG, RPH3AL, PARD6G, ABCC12, SPATA31A1, PARD3, TENM4, ATG4B, NME6, GPR31, MLC1, COX19, TCF3, FNTA, OR4F21, ARHGAP11B, ANGPT4, SPATA31A5, LRRC56, IDUA, ACR, SMN2, NCAPG2, LPAR6, SPRN, CHMP1A, TUBB3, ENTREP2, ACAD8, CHRFAM7A, FOXD4L3, ANHX, GPHA2, RFLNB, ANO7, IFITM2, RGS11, PPP6R2, DMRTA1, MAP3K11, ZNF26, S1PR1, ZNHIT2, SPATA31A3, VPS51, SYVN1, MRPS25, EFEMP2, TBX18, SPPL3, PDZD9, IFITM5, CEP104, DPEP1, LSAMP, KCNG2, SNTG2, ADAP1, KLHDC7B, NLRP6, OVOL1, HDAC10, SMAD4, RNPEPL1, QKI, AXIN1, CPNE8, DBNDD1, HBQ1, FBRSL1, B4GALNT4, BRD1, HGSNAT, FAT1, WDR24, XKR3, ADNP2, DUSP28, KLHL9, RAP1B, MRM3, SERF1A, GET4, VAV2, JMJD8, POTEH, PXMP2, MFAP2, PANX2, ARID2, LIAT1, FBXO25, IFNA2, NPRL3, ACP1, APOLD1, CDR2, NHLRC4, MTAP, DHDDS, CAPN1, NPIPB4, PGAM5, LRRC57, SVIL, MAB21L4, CNTN5, SDK1, IGSF21, CHKB, BET1L, GTF2H2C, SMAD3, CDC42BPG, CDK10, CDCA5, PDCD1, DOC2B, D2HGDH, GOLGA8H, GOLGA8J, DYNC2I1, IMMP2L, TAFA5, CHD5, FRG2B, IRF2, CPLX1, ZNF10, PLK5, SPON2, LRRN3, STAB2, FMN1, EVI2B, GLOD4, ROBO2, AGXT, PRDM15, PRKN, OR4F17, FUT8, MGA, ZNG1A, PPP2R5B, ANKRD20A1, GOLGA8G, DDX51, NPHP4, CSTF2T, OCLN, ZNF268, CIMAP1A, NCOR2, IFITM3, NBPF1, BOK, SNX32, CDKN2B, SCGB1C1, OTOA, NAALADL1, HS3ST3B1, CNTN4, TGFBR1, IFNA6, TMEM175, FYN, SNRNP25, MAPK8IP2, RAD51B, NCAPD3, ZNF286A, PTPN14, NUDT14, WDR90, KLLN, GAK, CTBP1, CDRT15, ADAM8, GOLGA6L7, PMAIP1, RBFOX1, ITIH1, CNTN6, GTF2H2, FBLN5, TTLL8, SLC49A3, SAMSN1, TMPRSS4, CDKN2C, PGM5, IL17REL, PTEN, DEAF1, ARHGDIG, KAT5, TXNL4A, ASB5, EEF2K, DLGAP1, TUBA3C, VPS9D1, CHLSN, AQP12A, GOLGA8F, TWIST2, ATP1B2, DTYMK, TIMM22, TUBB8, NME4, ALG10B, PDE6B, TUBGCP6, ZFP36L1, PGAP6, MIOX, CNTNAP3B, KANK1, HRAS, TYMP, TCF25, POLE, PIGV, ATP5ME, SYCE1, IFNA8, LTBP3, GOLGA8T, ZNG1E, TSPYL1, GOLGA8Q, USP22, CHL1, CDHR5, MAP2K4, FAU, ATP13A2, ING5, SIGIRR, ASAH2B, AFDN, PXDN, HBA1, DGKQ, ZNF718, RHOT2, FOXD4, MRPL28, IFITM1, MARCHF1, SLC66A2, EP400, UTF1, SPATA31A6, ELAC1, WFIKKN1, ERBB4, P2RX2, FARP2, ADM2, PCNX3, LRRTM4, GIGYF2, GPX4, FOXD4L6, ZNF141, WFS1, IFNA14, MKRN3, SMYD3, ZNF276, TUSC3, SLC26A1, HERC2, KIF1A, CAPN3, RNF212, SNX15, SRXN1, TTLL2, SBNO2, ZNF732, PASK, VPS26B, PRDM7, DECR2, DACT2, SAC3D1, CHAMP1, CTSW, CHFR, PDE4D, AP5B1, KCNK7, UQCR11, RNF207, IDI1, CDC42EP2, CAPN15, IRF4, VPS53, TRABD, METRNL, KCNAB2, FAM110C, MYL5, UPF3A, FIBP, DEF8, ANKS1B, UNC93A, CTDP1

Column: 12920_2019_551_MOESM2_ESM.xlsx-Table_S13-Unnamed_3
Caption: for five PDX models and nine conditions. The datasets included 1 varying sequencing coverage, **2**  Supplementary Tables S1, S13 and S14. (XLSX 94 kb)
Genes (594): B3GAT1, DYNC2I1, CLEC3A, RAB11FIP3, ASAH2B, SMAD3, SLC27A6, TUBA3C, PAOX, ZNF276, FNTA, GOLGA6L7, EHD1, SPATA31A3, BATF2, LMF2, CHL1, IFNA8, HERC2, PTS, PRRC2B, SNED1, MAPK12, RAP1B, CDHR5, IFNA6, GPR31, POTED, TIMM22, PPP1R7, RFLNB, POLA2, PUS1, HBA2, NCAM2, DOCK8, TCF3, DENND6B, ERBB4, FRG2B, HDAC3, OR5AU1, RPL5, GLB1L2, ZNF286A, CDR2, IFNE, HBQ1, PIGV, NF1, NME4, OVOL1, GOLGA8Q, PRKG1, WDR24, DPEP1, CFL1, HBA1, MPG, DUSP28, FOXD4, ING5, EHBP1L1, SPATA33, ADAP1, AXIN1, PDE6B, METTL26, CNST, MAPK11, CBLN2, PRDM7, DOC2B, SPATA31A6, PDIA2, PXMP2, MACROD2, KERA, PTDSS2, GAK, WFIKKN1, RNF207, LIN28A, POTEA, PDE4D, WFS1, PDCD1, TIGD3, TUSC3, PGM5, TYMP, LINGO2, CDC42BPG, ZNG1C, EXOC2, SCT, CDCA5, ACAD8, SNTG2, IFNA2, RELL2, ZNRD2, AGXT, ZNF141, GPHN, SPATA2L, RPL13, ARID2, HDAC4, GPR146, IFNA5, FOSL1, LRCOL1, SAC3D1, CTBP1, TAFA5, LRRTM4, LPAR6, AQP12B, KLLN, HSBP1L1, TMCO5A, PLK5, VPS9D1, TTLL8, STX19, DRD4, KCNK7, IDUA, CYP2E1, ANGPT4, QKI, CD33, PRDM15, ATP1B2, CTSW, LTBP3, PTPRD, ROBO2, HSPA4, HBM, CAPN15, FGFRL1, FHIT, SPATA31A5, SPATA31A7, APOLD1, SMYD3, HDAC10, JAG2, RGS11, UNC93A, WDR90, KIF1A, PIGG, ADARB2, SCGB1C1, PPP2R5B, CPNE7, TXNL4A, D2HGDH, OCLN, DECR2, SEPTIN2, XKR3, CEP128, CDH3, ZNF605, PAPLN, POLE, MAB21L4, DEAF1, VAV2, NME6, RHBDF1, SBNO2, EVI2B, ARHGDIG, AFDN, SIRT3, PTEN, KCNJ13, TENM4, ACR, RHOT2, GOLGA8R, VPS51, SDR42E2, IFITM3, MRM3, ATG2A, PMP22, MOV10L1, FAM110C, HMGN2, ARHGAP11B, AUTS2, SNX15, ADAM8, TMPRSS4, OR4F21, ANKRD20A1, ALG10B, KLHL33, POTEH, LRP1B, ALG10, GMDS, CHMP1A, SH3YL1, CAMK1D, ANHX, GET4, AGBL4, TSPAN4, MIOX, FMN1, ZNF10, RPL22, NHLRC4, TBX18, CDKN2A, NAALADL2, SLC49A3, TMX3, TFDP1, CAPN10, ROBO1, CHFR, DIP2C, HGSNAT, MAP3K11, C8orf58, FBRSL1, BOK, GARIN6, CTDP1, FOXD4L3, NFATC1, ZNF658, GPR35, ELAC1, MAPK8IP2, CREBBP, TJP1, PLXNB2, IDI1, CAPN3, NLRP6, SPDYC, PCNX3, PARD3, SHANK3, ERRFI1, PDZD9, CDK10, EP400, BET1L, KMT2C, NPAS3, CCT8L2, ZBED4, CDRT4, TUBB3, FBXO25, KCNG2, NCAPD3, DMRTA1, ZNF140, IFITM5, RAD51B, GPX4, CNTNAP3B, ARHGAP35, TCF25, ATP13A2, CHD5, COX19, WFDC10B, MUS81, HRAS, CNTN4, TTLL2, LRRC57, SIGIRR, MBP, TPTE, PIGQ, MKRN3, RPH3AL, FOXD4L6, ARSA, TWIST2, DEF8, NXN, IFNA1, FRMD8, FARP2, VGLL4, FBXW10B, MRPL28, SYVN1, MGA, THYN1, FOXP1, ZNF595, LRRN3, EVI2A, MRPL49, MEX3D, DGKZ, TRIM16, JMJD8, MAP2K4, CCDC85B, TDRP, PTPN14, DLGAP1, GOLGA8H, ARL2, MC1R, IRF7, GOLGA8M, ZNF721, NPRL3, SPIRE2, CIMAP1B, CPLX1, FRMD1, NEU4, ZNF683, GALNT9, GAL3ST2, FLRT3, JAM3, SVIL, ANKMY1, PPP2R2A, KCNIP4, GLB1L3, CHRFAM7A, MYL5, LSAMP, CDC42EP2, ZNF84, ETV6, DUSP22, ARID1A, KLHL9, ABR, AQP12A, CNTNAP3, ANKS1B, POLR3E, CYP2W1, IGSF6, P2RX2, KCNAB2, PGGHG, FYN, ANKRD11, MTAP, RAB40C, MDK, DHDDS, ESYT2, SAMSN1, SPG7, B2M, PTTG1IP, TRABD, AP5B1, FOXD4L4, LIAT1, DRC4, VPS26B, GOLGA8F, ANO9, ZNF891, ITIH1, IDI2, PGAP6, ASB5, ANO7, SPPL3, CSTF2T, HS3ST3B1, WWOX, TM7SF2, LRRC56, PRKN, NCAPH2, OR11H1, MRPS25, OTOA, CCSER1, ZMYND11, TMEM80, IRF4, CIMAP1A, FUT8, NOC4L, VENTX, ZFP36L1, PKP3, UPF3A, LUC7L, EFNA5, DACT2, OPCML, WDR37, ZNF26, ZNG1E, METRNL, BRD1, SCYL1, RNPEPL1, TUBGCP6, ADM2, UTF1, SMAD4, RNF212, GEMIN4, CDKN2C, CEP104, B4GALNT4, STAB2, FAM89B, GTF2H2, SRXN1, IL17REL, ATP5ME, SERF1A, TUBB8, SBF1, ZNF268, VIPR2, NPIPB3, DPF2, STUB1, NPHP4, CHAMP1, MBD3, SCCPDH, PSMD13, RAPGEF6, SMN2, GLOD4, CSMD1, BHLHA9, SYT10, FANCA, ANKLE2, PCGF3, GOLGA8T, SLC66A2, CROCC, RNASEH2C, FBLN5, ABCC12, SNX32, ATG4B, IFNA14, MAJIN, MOSMO, KAT5, PXDN, NAALADL1, ZFAND2A, SERF1B, RB1, ADNP2, CPT1B, SLC25A45, TPO, VPS53, TGFBR1, CPNE8, NPIPB5, SMN1, GOLGA8J, HUS1B, TEKT3, FIBP, MCRIP2, CRELD2, CDKN1B, RHBDL1, SMARCA4, ZNF718, FOXD4L5, PPP6R2, PASK, HBZ, BSPH1, SLC26A1, SPRN, APBA2, IFNA13, DSE, MARCHF1, SCO2, ALKAL2, DDX51, CNTN5, THAP4, IFITM2, EEF2K, SDK1, FAU, PGAM5, SUN1, DBNDD1, RELA, FAT1, BEND5, ALG12, GPHA2, ATM, HDLBP, UQCRC2, PMAIP1, NCOR2, CDKN2B, CDRT15, TSPYL1, NETO1, TLCD3A, RASSF7, SPON2, EFEMP2, PROS1, IMMP2L, ZNF596, TVP23C, KANK1, NAIP, OMG, PIM3, RBFA, KLHDC7B, DGKQ, LYRM2, RBFOX1, VWA3A, SIPA1, NPIPB4, TCF7L2, SYT6, METTL9, CAPN1, ZNHIT2, IRF2, SYCE1, ZNF732, ZNG1F, NCAPG2, PARD6G, IFITM1, RABL2B, IGSF21, CHKB, BID, MFAP2, GTF2H2C, NBPF1, OR4F17, ENTREP2, TMEM175, TFB2M, USP22, GOLGA3, SYCE3, PANX2, ZNG1A, POLR3K, ZFPL1, CHLSN, ACP1, CDC16, MLC1, INKA1, GOLGA8G, S1PR1, UQCR11, SNRNP25, CHRM4, RIC8A, SPATA31A1, KIF25, CNTN6, GIGYF2, NUDT14, DTYMK
